Paper: PMC9684076
Gene lists read by software from the paper's tables and supplementary files (Rummagene). Names were converted to human gene symbols, whatever the organism studied; row order is not kept.

Column: 41586_2022_5435_MOESM3_ESM.xlsx-Supplementary_Table_4-Unnamed_1
Caption: at the phylum and the genus level (Extended Data Fig. 1a and Supplementary Table **2**)  Supplementary Tables 1–11; see Supplementary Information document for full descriptions
Genes (39): PDCD1LG2, BAD, CD80, PTPRC, S100B, BCL6, EGFR, CD34, BRAF, CD40, BCL2L11, ICOS, CTLA4, ESR1, PTEN, CD163, NCAM1, IL7R, STING1, CD276, LAG3, CD14, CD68, GZMA, CEACAM8, CD27, VSIR, CD274, SMN1, BCL2, CD8A, CD4, CD44, FOXP3, TNFRSF18, HAVCR2, IDO1, ARG1, GZMB
